Paper: PMC5662219
Source: Rummagene, which extracts columns of genes from supplementary tables. Genes are given as human symbols even where the study used another organism, and not in the table's order.

Column: pone.0186910.s001.xlsx-Tabelle1-Gene
Caption: **S1 Table**  In this table the normalized relative abundance of all peptides or proteins identified in this study is listed, for all subjects.Original ID of the samples is given on the top. For all peptides or proteins, internal Peptide ID, mass and migration is given. In addition, sequence, original protein, as well as start and stop amino acid position is given, where applicable.(XLSX)  Click here for additional data file
Genes (367): NBN, FAM186B, UBA52, GLDC, MYCBP2, INO80, DENND4C, RNASE1, GRINA, H2BC5, F2, SMG7, NOL4L, TCF20, RBP4, KRT8, LMX1B, H2BC12, COL27A1, S100A8, COL6A3, TRDMT1, COL4A4, S100A9, C3, CUX1, TCF4, ITIH4, IST1, KRT1, COL11A2, AGFG2, TAPBPL, PLVAP, IGFBP7, CEBPE, WDFY3, LOX, KRT10, COL22A1, ZIC3, MUC16, SECTM1, TF, MUC1, APOL1, GAPDH, VASN, IRF6, ANXA1, SHANK1, PML, COL14A1, CSTB, PCDH7, TTR, MAGI1, SPINK5, APOC3, SPRR3, SPP1, COL6A2, S100A11, SNX9, PRICKLE3, KRT5, FOXJ2, CNMD, ZNF628, CDC40, CDC42BPA, SENP1, IL1RAPL1, AP3D1, APOC4, AKNAD1, BIN2, COL5A1, RAF1, ACTA1, KRT4, APOH, CACNA1B, COL19A1, SDC1, KHSRP, ATG12, FOXC1, CCBE1, COL12A1, MDFI, NKX1-1, NXPH4, TUBB, GPR158, XIRP1, EP400, EPB41L3, CD99, SRL, COL4A2, OGA, DSG3, SIK3, CHGA, CTTN, AZGP1, MACF1, B4GALT6, ALDOA, SERPINA1, PNMA8A, NR2F6, GLE1, ADGRF3, COL4A6, FPR2, PRPF3, LEO1, RING1, FGA, YKT6, TMSB4X, ANK2, HBD, CPA1, COL21A1, COL5A3, MAML2, CD248, CDH13, PIGR, CTXN1, LEMD3, TIAM1, TLN1, IRAK2, PEF1, IVL, SPATA33, KRT75, COL24A1, SERPINE3, KRT14, AKAP6, AHNAK, RBFOX1, CDH1, KDM3B, HBB, COL9A3, COL15A1, ORM1, SVEP1, SCN10A, POTEF, LTBP4, MUC17, KCNQ5, HOXA2, SULT2B1, PRIMA1, KNG1, S100A7, HEG1, LRG1, FRMD4A, ACSM5, PURB, FGB, VDR, ARPP21, IMPDH1, HNRNPAB, COL7A1, SMAD1, CST3, H2AJ, PTGDS, TMEM278, CXCL16, SAA2, ABI2, CD14, COL6A5, RGS22, HBA1, MYOCD, SERPINA3, CD276, DDB1, ARFGEF1, MYH3, FMN1, HRG, MORN4, GPAM, BCLAF1, TMSB4Y, TTC6, EMSY, SEMG1, NR2E1, MEGF8, STRIP1, INAFM1, HOXD8, COL13A1, AGT, MARF1, FLNA, TENM2, KRT6A, CACNA1G, TRAM1, KRT3, COL1A1, COL1A2, SKP2, INS, UBAP1L, KRT19, ARID1B, COL6A1, EGR1, COL2A1, SSBP4, SIX3, FOSB, COL5A2, COL3A1, SERPINC1, MEIS1, CRH, COL23A1, PROCR, COL8A2, PGRMC1, CLU, INTS1, MMP23B, PRB3, CDSN, OTUD1, KCNH3, ORM2, BLVRB, ADAM18, MUC12, EFNA1, COL26A1, HSPG2, SULF2, COL11A1, KCNB1, TUBB1, XYLT1, MB, LRRC25, CA1, COL17A1, COL4A5, GFY, KMT2A, VGF, ZFHX3, MAML3, YWHAZ, SOD1, COL8A1, KRT9, STOML1, FHOD3, HEMK1, COL4A3, RELN, CRNN, PGLYRP2, COL4A1, IGF2, ZNF839, CHGB, ROBO4, B2M, FXYD2, POU3F3, WDR1, PCK2, COL9A1, FTSJ3, TRIP12, TRIM33, ERICH5, KISS1, ADGRG7, LMAN2, AHSG, OGDH, NAPG, SMC1A, IL1RN, COL18A1, CCDC85C, RIPK3, RASA1, CAMSAP2, CRTC2, SAA1, ICAM5, COL6A6, UMOD, PHF2, PLXDC2, H2AC4, PRELP, BAHCC1, HSPB1, PAXIP1, XG, SH3BGRL3, MASP2, ABI3BP, MAP2, PCSK1N, EGF, ATP2A3, APOBR, COL10A1, APOA1, CHD5, TTN, COL9A2, ROBO1, TACC3, HBA2, HECTD1, H2BC14, GRM3, WIPF3, NID1, RUNX1, KRT13, COL28A1, H2AZ1, SCG2, SRCAP, TTC5, FBN2, SOD3, MECP2, COL25A1, ELF1, A1BG, H1-4, GSN, HSP90AB1, APOA4, C1QTNF3, PGLYRP1, ALB, USP31, CSTA, MAN1A1, COL16A1, MLLT6, TBX2, APOA2
